Paper: PMC12751524
Source: Rummagene, which extracts columns of genes from supplementary tables. Genes are given as human symbols even where the study used another organism, and not in the table's order.

Column: 12944_2025_2782_MOESM2_ESM.xlsx-Supplemental_Table_27-Unnamed_1
Genes (8): APOB, PCSK9, LDLR, BPIFB1, HMGCR, LPL, ANGPTL3, APOC3
